Source: Rummagene, which extracts columns of genes from supplementary tables. Genes are given as human symbols even where the study used another organism, and not in the table's order.

Genes (5): ACKR2, C5, C6, C7, MAB21L3
Column: elife-88793-supp4.xlsx-Sheet1-Unnamed_0

Paper: PMC10942610
